Paper: PMC13808942
Gene lists read by software from the paper's tables and supplementary files (Rummagene). Names were converted to human gene symbols, whatever the organism studied; row order is not kept.

Column: Supplementaryfile1.docx-1-Gene
Genes (8): BCL2L1 ASXL1 CCND1 FGF3 FGF19 GNAS FGF4 CDKN1B

Column: Supplementaryfile1.docx-2-Gene
Genes (5): FBXW7 SMARCA4 TP53 MRE11 EPHA5
